Paper: PMC9844005
Source: Rummagene, which extracts columns of genes from supplementary tables. Genes are given as human symbols even where the study used another organism, and not in the table's order.

Column: 12989_2023_513_MOESM1_ESM.docx-0-Gene_ID
Caption: instructions (Bio&Sell, Germany), and mRNA expression levels were determined by quantitative PCR (qPCR). Briefly, **1**  Additional file 1: Table S1. Murine gene-specific primer used in qPCR.; Figure S1. Expression of HO-1 in skin cells following NMP uptake. Representative images of 0.2 µm (a), 1.0 µm (b), 2.0 µm (c), and 6.0 µm (d) NMP uptake in skin cells in brightfield and fluorescence channels. The cell nuclei were stained with DAPI (blue). Scale bar is 50 µm; Figure S2. Expression of HO-1 in skin cells following NMP uptake. Distribution and expression of HO-1 after nuclear Nrf2 translocation and activation were observed after NMP uptake using immunofluorescence labeling in skin cells. The cell nuclei were stained with DAPI (blue). Scale bar is 50 µm; Figure S3. Effects on β-catenin signaling in skin cells following NMP uptake. Expression and distribution of β-catenin after chronic exposure to 0.2–6 µm and mix NMP. The cell nuclei were counterstained with DAPI (blue). Scale bar is 50 µm
Genes (28): GSR CLDN1 HSPA1A KEAP1 CTNNB1 PPARD CAT VEGFA ITGB1 SOD1 HMOX1 CDH1 ITGA2 ITGA1 IL6 ACTB ITGA6 FN1 WNT1 COL1A1 GAPDH ITGA5 VCL VIM GJA1 NQO1 LEF1 GPX2
